Paper: PMC8757707
Source: Rummagene, which extracts columns of genes from supplementary tables. Genes are given as human symbols even where the study used another organism, and not in the table's order.

Column: froh-02-642238.nxml--Unnamed_0
Caption: inflammatory mediators reported to have a role in the development and progression of OSCC (**Table 1**)  Inflammatory pathways and mediators reported to have a role in oral carcinogenesisIL-1IL-1R1IL-6IL-8TNF-αTGF-βImmunosuppresive CytokinesIL-1RAIL-2IL-4IL-10IL-12IL-13IFN-γChemokinesCCLCXCL1CXCL2CCL4CCL7CXCL3CXCL10CXCL12CXCR1CXCR2Transcription factrosAP-1NF-kBEnzymesCOX2ProstanoidsPGE2
Genes (18): CCL4 IL2 IL13 CRYGC IL1B MT-CO2 CXCL2 CXCL10 CXCL12 CXCL1 CXCR2 CXCR1 IL6 IL10 NFKB1 CCL7 IL4 CXCL3
